Paper: PMC5598937
Gene lists read by software from the paper's tables and supplementary files (Rummagene). Names were converted to human gene symbols, whatever the organism studied; row order is not kept.

Column: pone.0184094.s002.xlsx-Plan1-Table_S2_The_2267_differentially_expressed_genes_in_the_in_silico_analysis
Caption: and normal tissues (FC > 2, P < 0.001, FDR < 0.001) (Fig 1, **S2**)  The 2267 differentially expressed genes in the in silico.(XLSX)  Click here for additional data file
Genes (2126): A1BG ABCC3 ABCC4 ABCC6 ABCC9 ABCD2 ABCG2 ABCG4 ABHD6 ABO ACACB ACE ACE2 ACER1 ACKR3 ACOT11 ACOX2 ACP7 ACSBG1 ACSF2 ACSL4 ACSL6 ACSM1 ACSS3 ACTA1 ACTA2 ACTC1 ACTG2 ACTN2 ADAM2 ADAM21 ADAM28 ADAMTS15 ADAMTS18 ADAMTS5 ADAMTSL3 ADCY5 ADCY8 ADCYAP1R1 ADD3 ADGRA2 ADGRB3 ADGRD1 ADGRD2 ADGRG6 ADGRL3 ADGRV1 ADH1B ADIRF ADM2 ADORA2B ADPRHL1 ADRA1A ADRA1B ADRA1D ADRA2A ADRA2B ADRB1 ADRB3 AFAP1L2 AFF2 AGMAT AHNAK2 AHR AJUBA AK5 AKAP19 AKR1B1 AKR1C2 ALAD ALB ALDH1A2 ALDH1A3 ALDH1L2 ALDH2 ALDH3A1 ALDH3B2 ALOX15 AMACR AMH AMIGO2 AMOT AMPH AMT ANGPT1 ANGPTL1 ANGPTL3 ANK2 ANKRD2 ANKRD34B ANKRD35 ANKRD45 ANKRD53 ANO1 ANO4 ANO5 ANO6 ANO7 ANP32E ANTXR1 ANXA1 ANXA13 ANXA2 ANXA6 ANXA8 ANXA8L1 AOC3 AOX1 APBA2 APCDD1L APLN APOB APOBEC2 APOBEC3C APOBEC3D APOBEC3F APOBEC3G APOC1 APOC2 APOE APOF AQP10 AQP2 AQP4 AQP5 AQP9 ARC ARFGEF3 ARHGAP20 ARHGAP22 ARHGAP23 ARHGDIG ARHGEF19 ARHGEF25 ARHGEF26 ARHGEF28 ARHGEF38 ARK2C ARL10 ARL4D ARMC3 ARMCX1 ARMH4 ARSF ARSJ ASB12 ASB2 ASCL2 ASF1B ASIC3 ASPA ASPH ASPHD1 ASPM ASPN ASS1 ASTN1 ASXL3 ATAD3C ATCAY ATG9B ATOH8 ATP10B ATP13A4 ATP1A2 ATP1A4 ATP1B1 ATP1B2 ATP2B4 ATP6V0A4 ATP6V0D2 ATP6V1B1 ATP6V1G3 ATP8A2 ATRNL1 AURKB AVPI1 B3GALT2 B3GAT1 B3GNT3 B3GNT6 B3GNT8 B3GNT9 B4GALNT1 B4GALNT4 BAIAP3 BARX1 BATF BCAM BCAN BCHE BCL11A BCL2 BDH2 BDKRB2 BDNF BEND4 BEND5 BEX1 BHMT2 BICD1 BICDL1 BIK BIRC5 BMERB1 BMP2 BMP5 BMP7 BMPER BNC1 BNC2 BNIPL BOP1 BRINP2 BRSK2 BUB1 BUB1B C10orf95 C11orf87 C12orf75 C14orf132 C14orf180 C14orf39 C16orf89 C19orf18 C19orf33 C1QL1 C1QTNF1 C1orf116 C22orf23 C2CD4C C2orf72 C3orf70 C4A C5orf34 C7 CA11 CA12 CA14 CA3 CA4 CABP4 CABS1 CACHD1 CACNA1D CACNA2D1 CACNA2D3 CALD1 CALML3 CALN1 CAMK1D CAMK1G CAMK2A CAMK2B CAMK2N2 CAMK4 CAMKK2 CAND2 CAP2 CAPG CAPN6 CAPNS2 CARMIL2 CARTPT CASKIN1 CASP1 CASQ1 CASQ2 CATSPERB CATSPERQ CAV1 CAV2 CAV3 CAVIN1 CAVIN2 CBLC CBLN4 CBS CBX2 CCBE1 CCDC110 CCDC154 CCDC158 CCDC178 CCDC181 CCDC3 CCDC60 CCDC68 CCDC69 CCDC78 CCDC8 CCDC80 CCDC83 CCDC85A CCDC88A CCDC89 CCK CCKBR CCL18 CCN5 CCN6 CCNA2 CCNB2 CCND2 CCNI2 CCNJL CD200 CD207 CD300LG CD36 CD38 CD40 CDC20 CDC25C CDC42EP3 CDC45 CDCA3 CDCA5 CDCA8 CDH16 CDH17 CDH18 CDH19 CDH2 CDH22 CDH23 CDH8 CDHR1 CDIN1 CDK18 CDKL1 CDKL2 CDKN2A CDKN3 CDO1 CECR2 CEL CELF2 CELF5 CELSR3 CEND1 CENPA CENPF CENPM CENPN CENPU CEP126 CEP55 CERK CERS3 CES1 CES5A CFAP221 CFAP300 CFAP65 CFD CFH CFL2 CGB7 CGREF1 CHAD CHD5 CHDH CHGB CHI3L1 CHIT1 CHP2 CHRDL1 CHRFAM7A CHRM2 CHRNA2 CHRNA4 CHRNA5 CHRNA7 CHST11 CHST15 CHST2 CHST3 CHST6 CHST9 CHTF18 CIART CIBAR1 CIDEC CITED1 CKM CKMT2 CLCA2 CLCA4 CLCNKB CLDN11 CLDN16 CLDN19 CLDN2 CLDN3 CLDN8 CLEC18A CLEC18B CLEC3B CLEC9A CLIC3 CLIC4 CLIC6 CLIP3 CLIP4 CLMB CLMP CLU CLVS2 CLXN CMTM5 CNN1 CNR1 CNTFR CNTN1 CNTN2 CNTNAP2 CNTNAP4 COL10A1 COL13A1 COL17A1 COL19A1 COL21A1 COL23A1 COL27A1 COL4A6 COL9A2 COLEC10 COLEC12 COMP COPZ2 CORO2B COX7A1 CPA6 CPAMD8 CPEB1 CPED1 CPLX1 CPLX3 CPNE5 CPNE6 CPNE7 CPT1B CPXM1 CRABP1 CRABP2 CRACR2B CREB3L4 CRHBP CRIP3 CRISP1 CRTAC1 CRYAB CRYBA2 CRYBG2 CSRNP3 CSRP1 CST2 CSTA CTF1 CTHRC1 CTNND2 CTSE CTTNBP2 CTU1 CXCL10 CXCL11 CXCL13 CXCL17 CXCL6 CXCR1 CXCR2 CYP11A1 CYP19A1 CYP26B1 CYP27A1 CYP27C1 CYP2D7 CYP2J2 CYP2W1 CYP3A5 CYP3A7 CYP4B1 CYP4F12 CYP4F22 CYP4F3 CYSLTR2 CYSRT1 CYTL1 DAAM2 DAB1 DAPL1 DAPP1 DAZ1 DBNDD1 DBNDD2 DCAF12L1 DCAF12L2 DCC DCHS2 DCN DCST2 DDIT4 DDIT4L DDO DDR2 DEFB1 DEFB132 DENND2B DENND2C DEPDC1B DEPDC7 DES DGKG DGLUCY DIAPH3 DISP3 DIXDC1 DKK3 DLGAP5 DLK2 DLL3 DLX1 DLX2 DLX3 DMBT1 DMC1 DMD DMKN DMRT2 DNAAF3 DNAAF9 DNAH5 DNAH8 DNAJB4 DNAJB5 DNAJC15 DNASE1 DNASE1L2 DNASE1L3 DNASE2B DOCK3 DOK4 DPP6 DPT DPYD DPYS DPYSL3 DRC11 DRD2 DSC2 DSC3 DSCAML1 DSG3 DSG4 DST DTNA DUOX1 DUOX2 DUOXA1 DUOXA2 DUS1L DUSP15 DUSP19 DUSP2 DUSP4 DYNC1I1 DZIP1 E2F2 EBF2 ECRG4 EDA2R EDAR EDDM3A EDDM3B EDIL3 EDN3 EDNRA EDNRB EFEMP1 EFEMP2 EFHC2 EFHD1 EFNA5 EFNB1 EFS EGFL6 EHD2 EID3 ELAPOR1 ELAVL2 ELAVL3 ELF4 ELFN2 ELL3 ELMOD1 ELOVL2 EME2 EMILIN3 EMP3 EMX2 EN2 ENO2 ENPP6 ENTPD3 ENTPD5 ENTREP2 EPB41L3 EPCAM EPCIP EPHA10 EPHA2 EPHA8 EPHB1 EPHX3 EPOP ERBB4 ERG ERN2 ESPL1 ESPNL ESRP2 ETNK2 ETS2 ETV5 EVA1A EVC2 EVPLL EVX1 EVX2 EXO1 EYA1 EYA4 EZH2 F10 F12 F2RL2 F5 F7 FABP3 FABP4 FABP5 FABP7 FADS1 FADS2 FAM107A FAM110C FAM111B FAM124A FAM162B FAM163A FAM167A FAM178B FAM181B FAM221A FAM222A FAM90A1 FAP FASN FAT2 FAT3 FAT4 FAXDC2 FBP2 FBXL2 FBXL22 FBXL8 FBXO17 FBXO2 FBXO27 FCER1A FCGBP FCGR3B FCRLB FERMT1 FERMT2 FEV FEZ1 FFAR2 FGF10 FGF2 FGF7 FGFBP1 FGFR2 FGFRL1 FGL1 FHIT FHL1 FHL2 FHL5 FHOD3 FILIP1 FILIP1L FLNA FLNC FLRT2 FLRT3 FMN2 FMO2 FOLH1 FOLR1 FOXA1 FOXA2 FOXB2 FOXD1 FOXD4 FOXE1 FOXF1 FOXI1 FOXI2 FOXL2 FOXM1 FOXN4 FOXP2 FOXQ1 FRMD3 FRMD6 FRMD7 FRRS1L FST FUT2 FUT3 FUT6 FXYD1 FXYD6 FZD7 FZD8 G0S2 GABRA3 GABRB3 GABRD GABRP GABRQ GAD1 GAL GAL3ST3 GALNT13 GALNT5 GALNT6 GALNT7 GALNT9 GALNTL6 GALR1 GAS1 GAS6 GATA3 GATA5 GATM GBP1 GBP6 GCK GCNT1 GCNT4 GCOM1 GDF1 GDF10 GDF15 GDF5 GDF7 GDPD1 GEM GFRA1 GFRA2 GFRA3 GGT6 GHRHR GIPC2 GJA1 GJA3 GJB1 GJB3 GJB4 GJB5 GJC1 GJD3 GLDN GLI3 GLIS1 GLIS3 GLOD5 GLT1D1 GLYATL1 GMDS GNAL GNAO1 GNAZ GNG11 GNG13 GOLM1 GPC2 GPD1 GPLD1 GPM6A GPM6B GPR149 GPR156 GPR15LG GPR160 GPR161 GPR173 GPR37 GPR37L1 GPR39 GPR62 GPR75 GPR85 GPR87 GPRASP1 GPRC5B GPRC6A GPRIN1 GPX2 GPX3 GPX7 GPX8 GRAMD1B GRHL3 GRIA2 GRIA3 GRIN2A GRPR GRXCR1 GSC GSDMA GSTA2 GSTM1 GSTM2 GSTM3 GSTM4 GSTM5 GSTP1 GTSE1 GYPE H1-4 H2AC17 H2AC25 H2AC8 H2BC26 H3C10 H3C14 H3C4 H4C11 H4C5 H4C8 HAAO HACD1 HACD4 HAGHL HAND2 HAPLN2 HAPLN4 HAS2 HAS3 HBB HCAR2 HCAR3 HCN2 HCN4 HECW1 HEPACAM HEPH HES4 HES6 HFE HHATL HHIPL2 HIF3A HIPK3 HJURP HLF HMGCLL1 HMMR HOGA1 HOMER2 HOXA7 HOXB13 HOXB2 HOXB3 HOXB4 HOXB5 HOXB6 HOXB8 HOXC4 HOXC5 HOXC6 HOXD10 HOXD11 HOXD12 HOXD13 HPCAL4 HPD HPDL HPN HPSE2 HPX HR HRH2 HS3ST3A1 HS3ST4 HS3ST5 HS3ST6 HSD11B1 HSD17B13 HSD17B3 HSF4 HSPA4L HSPB1 HSPB2 HSPB3 HSPB6 HSPB7 HSPB8 HTR1B HTR1E HTR2A HUNK ID1 ID3 ID4 IER3 IFI27L2 IGDCC4 IGF2 IGF2BP2 IGFN1 IGSF1 IL11 IL17RE IL1R2 IL1RN IL22RA1 IL33 IL33R IL36R IL36RN IL6ST ILDR2 INAVA INKA1 INKA2 INMT INPP5D INSC INSM1 INSRR INSYN1 INSYN2A INSYN2B IP6K3 IQGAP3 IQSEC3 IRAG1 IRAG2 IRAK3 IRX4 ISL2 ISX ISYNA1 ITGA1 ITGA2 ITGA5 ITGA8 ITGA9 ITGB1BP2 ITGB3 ITGB4 ITGB6 ITGB8 ITGBL1 ITIH5 ITLN1 ITM2A ITPKA ITPR1 ITPRID1 ITPRIPL1 IVL JAKMIP2 JAZF1 JPH2 JPH4 KANK1 KANK2 KANK4 KATNAL1 KBTBD12 KCNA2 KCNAB1 KCNB1 KCNE3 KCNE5 KCNF1 KCNG3 KCNH1 KCNH3 KCNH4 KCNH5 KCNH8 KCNIP3 KCNJ1 KCNJ13 KCNJ15 KCNJ16 KCNJ3 KCNJ5 KCNJ8 KCNK10 KCNK3 KCNMA1 KCNMB1 KCNQ4 KCNQ5 KCNS1 KCNS2 KCNT2 KCNU1 KCP KCTD14 KCTD17 KCTD8 KIAA0408 KIAA1210 KIAA1614 KIF14 KIF18B KIF20A KIF25 KIF26B KIF2C KIF4A KIF5A KIFC1 KIRREL1 KIRREL3 KIT KITLG KLB KLF5 KLF8 KLHL13 KLHL14 KLHL30 KLHL33 KLHL35 KLHL4 KLK15 KLK2 KLK3 KLK4 KLRF1 KNDC1 KRT13 KRT14 KRT15 KRT16 KRT17 KRT19 KRT2 KRT20 KRT222 KRT23 KRT24 KRT4 KRT5 KRT6C KRT7 KRT9 KRTAP5-1 KSR1 KY L1CAM L3MBTL4 LAMA3 LAMB3 LARGE1 LAYN LCA5 LCN15 LCN6 LDAH LDB3 LEFTY1 LENG9 LFNG LGALS3 LGALS3BP LGALS4 LGALS7 LGALS7B LGI3 LGR6 LHFPL1 LHFPL4 LIMS2 LIMS3 LINGO2 LINGO3 LIPC LIPE LIPG LIX1 LMO3 LMOD1 LMX1B LONRF3 LPA LPAR1 LPCAT2 LPP LRCH2 LRFN1 LRFN5 LRGUK LRIG1 LRP1B LRP4 LRRC17 LRRC2 LRRC26 LRRC3B LRRC4 LRRC56 LRRC7 LRRK2 LRRN3 LRRTM1 LRRTM3 LSAMP LURAP1 LUZP2 LY6D LY6G6D LY75 LYPD6B LYVE1 MACC1 MAEL MAGEE2 MAK MAL MAMDC2 MAML2 MAMLD1 MAMSTR MAOB MAP1A MAP1B MAP3K20 MAPK8IP2 MARCKSL1 MARVELD1 MASP1 MAST4 MAT1A MATK MATN2 MATN4 MB MBNL2 MBNL3 MBOAT2 MCAM MCC MCF2 MCOLN2 MDFIC ME1 MECOM MEIS1 MEIS2 MELK MESP1 MET METTL21C METTL24 MEX3A MFAP5 MFSD2A MGAM MGARP MGAT4C MGAT5B MICU3 MIOX MKI67 MLC1 MME MMP10 MMP16 MMP26 MMP9 MMRN1 MNX1 MOB3B MOV10L1 MPO MPP2 MPZ MPZL2 MR1 MRAP2 MRGPRF MRO MROH7 MS4A8 MSH5 MSI1 MSLN MSRB3 MTCL3 MTMR11 MTMR8 MUC15 MUC2 MUC21 MUC4 MXRA7 MYBL2 MYBPC1 MYH11 MYH6 MYL9 MYLK MYO1G MYO3A MYOCD MYOF MYOM1 MYORG MYOT MYOZ1 MYRIP NAALAD2 NAALADL1 NACAD NAGS NAT2 NAV2 NAV3 NCAM1 NCAPG NCAPH NCCRP1 NCMAP NCS1 NDNF NDP NDRG2 NDRG4 NECAB1 NEFL NEFM NEGR1 NEIL3 NEK2 NEK5 NELL2 NETO2 NEURL1B NEURL3 NEXN NFATC2 NGFR NHLH2 NHS NHSL2 NICOL1 NID1 NIPAL4 NKAIN1 NKAPL NKD1 NKX2-2 NKX2-3 NKX3-1 NKX6-1 NLGN1 NLGN3 NLRP12 NLRP8 NMUR1 NOG NOL4 NOS1 NOX1 NOX4 NPAS4 NPFFR2 NPPC NPR2 NPW NR3C1 NR4A3 NRG1 NRG2 NRK NRP2 NRXN1 NRXN3 NSG1 NT5E NTF3 NTF4 NTN1 NTN4 NTRK1 NTRK2 NTRK3 NUDT10 NUDT8 NUF2 NUP210 NXPE4 NYAP1 NYNRIN OAT OCA2 ODAM OGN OLFML1 OLFML2A ONECUT2 OPCML OR13A1 OR51E1 OR51E2 OR52R1 OR7A5 OR7C1 OTX1 OVCH2 OXER1 P2RX1 P2RX2 P2RX5 P2RX6 P2RY11 P2RY12 P2RY2 P3H3 PABPC1L PABPC1L2A PABPC1L2B PABPC4L PADI2 PADI3 PAEP PAK3 PAK5 PALLD PALM2AKAP2 PALM3 PAPPA PAPPA2 PAQR5 PAQR6 PAQR7 PAQR8 PARM1 PATE1 PATE3 PATE4 PAX1 PBK PBX1 PCARE PCDH10 PCDH11X PCDH11Y PCDH18 PCDH20 PCDH7 PCDH9 PCDHAC2 PCDHB2 PCDHB9 PCDHGA12 PCDHGA9 PCDHGB1 PCDHGB7 PCLAF PCP4 PCP4L1 PCSK2 PCSK6 PCSK9 PCYT1B PDE1C PDE2A PDE3B PDE4A PDE5A PDE6B PDE7B PDGFC PDGFD PDIA2 PDILT PDK4 PDLIM1 PDLIM5 PDLIM7 PDPN PDZRN4 PEAK1 PEG10 PEG3 PENK PGAP1 PGAP4 PGCKA1 PGF PGM5 PGR PHF21B PHGR1 PHLDA1 PHYHIP PHYHIPL PI16 PIEZO2 PIK3C2G PIK3R1 PIMREG PIP PIP5K1B PIP5KL1 PIPOX PITPNM3 PITX2 PKD1L2 PKHD1L1 PKIB PKMYT1 PLA1A PLA2G2A PLA2G3 PLA2G4A PLA2G7 PLAAT5 PLAC8L1 PLAC9 PLAG1 PLAU PLBD1 PLCD3 PLCL1 PLD1 PLD5 PLEKHA2 PLEKHG3 PLEKHH2 PLEKHN1 PLIN4 PLK1 PLLP PLN PLP1 PLP2 PLPP7 PLS3 PLSCR4 PLXNA4 PLXNB3 PMEPA1 PMP2 PMP22 PNCK PNMA1 PNMA2 PNMA8A PNMA8B PNMT PNPLA7 PODXL2 POF1B POLN POMC PON3 POPDC1 POPDC2 POU2AF1 POU2AF3 POU2F3 POU3F1 POU3F3 POU5F1B PPARGC1A PPARGC1B PPM1E PPM1L PPP1R12B PPP1R14B PPP1R14C PPP1R1A PPP1R1C PPP1R3C PPP2R2B PRAC1 PRAC2 PRAME PRDM11 PRDM12 PRDM16 PRDM5 PRDM8 PRELID2 PREX2 PRG4 PRICKLE1 PRICKLE2 PRIMA1 PRKCA PRKCB PRKG1 PRKG2 PRODH PROK1 PROM1 PRPH PRPH2 PRR16 PRR7 PRRG4 PRSS1 PRSS12 PRSS16 PRSS35 PRSS8 PRTFDC1 PTCHD1 PTGDS PTGER3 PTGIS PTGS1 PTGS2 PTP4A3 PTPRQ PTPRT PTPRZ1 PTRHD1 PTTG1 PYCR1 PYGL PYGM QPRT QRICH2 QSOX1 RAB17 RAB26 RAB34 RAB38 RAB3B RAB40A RAB40AL RAB9B RAC3 RADX RAG1 RAP1GAP RAPGEFL1 RARB RARG RARRES1 RASAL1 RASGRF1 RASGRF2 RASL10B RASL11B RASL12 RASSF5 RBFOX1 RBFOX3 RBMS3 RBP1 RBP4 RBPMS RBPMS2 RCAN2 REC8 REEP1 REEP2 REPS2 RERG RGN RGS10 RGS11 RGS13 RGS22 RGS7BP RGS9 RHBDL3 RHCG RHEX RHOB RHOF RHPN1 RIMKLA RIMS3 RIMS4 RIPK3 RIPOR2 RNASE12 RNASE7 RND2 RND3 RNF112 RNF128 RNF152 RNF157 RNF175 RNF180 RNF182 RNFT2 ROBO1 ROBO2 ROCK2 ROPN1 ROPN1B ROR1 ROR2 RPE65 RPGRIP1 RPL22L1 RPL36A RPRM RPRML RRAS RRM2 RSPH14 RSPO2 RSPO3 RTN4RL2 RTP1 RUMY2 RUMY4 RUNX1T1 RXRG S100A14 S100A16 S100A2 S100A6 S100B S1PR5 SACK1A SACK1B SACK1C SALL1 SAMD10 SAMD12 SAMD5 SAPCD2 SAXO5 SBK1 SBSPON SCARA3 SCARA5 SCD5 SCGB1A1 SCGB2A1 SCGB3A1 SCHIP1 SCN11A SCN2B SCN4A SCN5A SCN7A SCNN1A SCNN1B SCNN1D SCNN1G SCRG1 SCRN1 SCUBE1 SCUBE3 SDC1 SDK1 SDS SEC23A SEMA3A SEMA3D SEMA3E SEMA5A SEMA6D SEMG1 SEMG2 SERINC4 SERP2 SERPINA11 SERPINA5 SERPINB1 SERPINB5 SERPINF1 SERPINF2 SERTAD4 SFRP4 SFRP5 SFTPA2 SGCA SGCB SGCE SGCG SGK1 SH3BGR SH3GL3 SH3PXD2B SH3RF1 SHCBP1 SHISA9 SHISAL1 SHOX2 SIK1 SIM1 SIM2 SIX1 SIX2 SKA1 SKA3 SKIDA1 SLC10A4 SLC10A5 SLC12A8 SLC13A2 SLC13A3 SLC14A1 SLC16A12 SLC16A4 SLC16A5 SLC16A7 SLC18A2 SLC19A1 SLC1A3 SLC1A6 SLC22A10 SLC24A3 SLC24A4 SLC24A5 SLC25A10 SLC25A27 SLC25A45 SLC26A1 SLC26A3 SLC26A6 SLC27A2 SLC28A3 SLC2A4 SLC2A5 SLC2A9 SLC35D4 SLC35F1 SLC35F4 SLC38A4 SLC38A5 SLC39A2 SLC40A1 SLC43A1 SLC45A2 SLC45A3 SLC46A2 SLC47A1 SLC4A11 SLC4A4 SLC51A SLC52A1 SLC5A7 SLC5A8 SLC6A11 SLC6A17 SLC6A2 SLC7A11 SLC7A14 SLC7A4 SLC8A1 SLC8A2 SLC9A4 SLCO1A2 SLCO1B3-SLCO1B7 SLCO3A1 SLCO4C1 SLFN12 SLFN13 SLIT1 SLIT2 SLIT3 SLITRK2 SLITRK3 SLITRK6 SLMAP SLPI SMOC1 SMPDL3B SMR3B SMTN SMTNL2 SNAI2 SNAP25 SNCG SNPH SNX22 SNX7 SORBS1 SORCS1 SORCS2 SOSTDC1 SOWAHA SOX10 SOX15 SOX2 SOX30 SOX5 SOX7 SOX8 SP5 SP6 SPAG5 SPARCL1 SPART SPATA18 SPATA6 SPC24 SPC25 SPDEF SPDYA SPEG SPINK13 SPINK2 SPINT3 SPMAP2 SPMIP4 SPMIP5 SPMIP6 SPMIP8 SPOCK1 SPOCK3 SPON1 SPON2 SPRR3 SPTBN2 SPTLC3 SRD5A2 SRL SRMS SRPX SRRM4 SSPN SSTR1 SSTR2 ST6GAL2 ST6GALNAC2 ST6GALNAC4 ST8SIA1 STAC STAC2 STARD4 STARD8 STEAP1 STEAP4 STIL STK26 STK32A STK33 STOM STON1-GTF2A1L STOX2 STUM STX19 STXBP5L SULT1E1 SULT2A1 SV2A SV2B SVIL SVOPL SYNM SYNPO2 SYT10 SYT7 SYT8 SYT9 TACC1 TACR2 TAF7L TAFA1 TAFA2 TAGLN TARP TBC1D1 TBX1 TBX10 TBX4 TBX5 TCEAL2 TCEAL7 TCF7L1 TDRD1 TDRD6 TEAD1 TEDC2 TENM2 TENT5A TENT5B TERT TES TFF3 TG TGFB1I1 TGFB3 TGFBR3 TGM1 TGM3 TGM5 THBS4 THPO THRSP THSD4 THSD7B TIMP3 TIMP4 TINAGL1 TK1 TLCD1 TLR2 TLR3 TM4SF19 TMC5 TMEM100 TMEM106A TMEM108 TMEM114 TMEM132A TMEM132C TMEM139 TMEM145 TMEM154 TMEM158 TMEM169 TMEM178A TMEM184A TMEM200B TMEM200C TMEM213 TMEM229A TMEM253 TMEM35A TMEM37 TMEM40 TMEM45B TMEM47 TMEM52 TMIE TMLHE TMPRSS11A TMSB15A TMT1A TMTC4 TNFRSF10C TNFRSF10D TNIK TNMD TNN TNNI3K TNNT3 TNS1 TNS4 TOP2A TOX3 TP53AIP1 TP53INP1 TP63 TPM1 TPM2 TPRG1 TPRN TPX2 TRAF4 TRERF1 TRH TRHDE TRIB1 TRIB3 TRIM22 TRIM29 TRIM36 TRIM58 TRIM6 TRIM61 TRIM9 TRIP13 TRIP6 TRO TROAP TRPC1 TRPC3 TRPC4 TRPC6 TRPM2 TRPM3 TRPM4 TRPM5 TRPM8 TRPV3 TSACC TSHZ2 TSHZ3 TSLP TSPAN1 TSPAN18 TSPAN19 TSPAN2 TSPAN7 TTBK1 TTC22 TTC28 TTC36 TTK TTLL6 TUBA4A TUBB2A TUBB3 TULP1 TWIST1 TWIST2 UBE2C UBE2QL1 UBXN10 UCN UGT1A3 UGT2B4 UGT2B7 UGT3A1 UGT3A2 UGT8 UHRF1 ULBP1 UNC5A UNC5B UNC5C UPK1A USH1G USP2 USP44 VAT1L VAV3 VAX2 VCL VEPH1 VGF VGLL1 VILL VIT VSNL1 VSTM2L VSTM4 VTCN1 VWA5A VWA7 VWCE WDR62 WDR72 WDR97 WFDC1 WFDC12 WFDC2 WFDC5 WFIKKN2 WIF1 WIPF3 WNT10A WNT16 WNT2B WNT3A WNT6 WNT7A WNT9B WSCD2 WWTR1 XG XKR4 XKR5 YBX2 YJEFN3 YPEL1 ZBTB7C ZCCHC12 ZDHHC11 ZDHHC15 ZEB1 ZEB2 ZFP36L1 ZFP57 ZFPM2 ZGLP1 ZIC2 ZIC5 ZMYND10 ZNF114 ZNF154 ZNF157 ZNF185 ZNF208 ZNF257 ZNF30 ZNF423 ZNF454 ZNF483 ZNF486 ZNF488 ZNF516 ZNF536 ZNF655 ZNF660 ZNF676 ZNF695 ZNF697 ZNF711 ZNF727 ZNF750 ZNF804A ZNF883 ZNF98 ZNHIT2 ZP1 ZP3 ZSCAN20 ZSCAN4 ZYG11A

Column: pone.0184094.s001.doc-0-Gene
Caption: Singapore. Primers were obtained from KiCqStart® SYBR Green Primers (Sigma-Aldrich, Saint Louis, MO, USA) (**S1 Table**)  Primers sequence used in qPCR analysis for circulanting mRNA.(DOC)  Click here for additional data file
Genes (6): AMACR GAPDH GOLM1 MMP11 OR51E2 SIM2
